Paper: PMC9479336
Source: Rummagene, which extracts columns of genes from supplementary tables. Genes are given as human symbols even where the study used another organism, and not in the table's order.

Column: Table1.xlsx-S6-Table-S6_The_correlation_analysis_among_ferroptosis_genes_and_immune_cells
Caption: Click here for additional data file
Genes (112): ABCC1, ACSF2, ACSL3, ACSL4, ACVR1B, AIFM2, AKR1C1, AKR1C2, AKR1C3, ALOX12, ALOX12B, ALOX15, ALOX15B, ALOX5, ALOXE3, ANO6, ATF3, ATF4, ATG5, ATG7, ATM, ATP5MC3, BAP1, BECN1, BMAL1, BRD4, CA9, CARS1, CAV1, CBS, CD44, CDKN1A, CDKN2A, CDO1, CHMP5, CHMP6, CISD1, CISD2, CS, DPP4, EGFR, EGLN2, ELAVL1, EMC2, FADS2, FH, FTH1, G6PD, GCH1, GOT1, GPX4, HELLS, HIF1A, HMGB1, HMOX1, HSF1, HSPA5, HSPB1, IDH1, IFNG, IREB2, ISCU, KEAP1, LAMP2, LONP1, MAPK1, MAPK3, MIOX, MT1G, MTDH, MUC1, MYB, NCOA4, NF2, NFE2L2, NFS1, NOX4, NQO1, OTUB1, PANX1, PEBP1, PGD, PHKG2, PML, PRDX6, PRKAA1, PRKAA2, PROM2, PTGS2, RB1, RCC1, RPL8, SAT1, SCD, SESN2, SLC1A5, SLC40A1, SLC7A11, SOCS1, SQSTM1, SRC, STAT3, TF, TGFBR1, TMBIM4, TNFAIP3, TP53, TP63, VDAC2, YY1AP1, ZEB1, ZFP36
